Source: Rummagene, which extracts columns of genes from supplementary tables. Genes are given as human symbols even where the study used another organism, and not in the table's order.

Genes (16): ANGPTL2, GAS6, LGALS9, BMP4, IL7, POSTN, PTN, IGF1, WNT2B, PROS1, PDGFC, CXCL12, FGF7, MIF, WNT2, MDK
Column: 41467_2026_76544_MOESM3_ESM.xlsx-Decreased_signaling_CAF-SFR-ligand

Genes (11): APP, HLA-DRB1, HLA-DRA, HLA-F, CD55, LAMB3, LAMC2, MIF, LAMA3, ANXA1, MDK
Column: 41467_2026_76544_MOESM3_ESM.xlsx-Figure_5E-ligand

Genes (10): ADGRE2, CD4, FPR3, LRP1, CD44, NUCLEOLIN, CD74, LILRB1, ADGRE5, FPR1
Column: 41467_2026_76544_MOESM3_ESM.xlsx-Figure_5E-receptor

Genes (11): PRSS3, LAMB3, LAMC2, LAMA3, SDC1, JAG1, PPIA, CD46, MIF, MPZL1, MDK
Column: 41467_2026_76544_MOESM3_ESM.xlsx-Figure_5F-ligand

Genes (11): BSG, NOTCH2, MPZL1, CD44, F2R, LRP1, NOTCH3, JAG1, ADGRA2, NUCLEOLIN, SDC2
Column: 41467_2026_76544_MOESM3_ESM.xlsx-Figure_5F-receptor

Paper: PMC13550616
